Paper: PMC12382077 (part 2 of 2)
Gene lists read by software from the paper's tables and supplementary files (Rummagene). Names were converted to human gene symbols, whatever the organism studied; row order is not kept.

Column: 13046_2025_3516_MOESM5_ESM.xlsx-c12_vs_c34-gene_name
Genes (1339): TMEM33, TROAP, BTN3A1, RPLP0, DTL, CSNK1E, ATP6AP2, PMEL, CHADL, ANLN, ADAMTS1, SPC24, INTS6, ASPA, IARS2, BTG3, NDC80, GAPDH, PSMA7, TTC14, KIFC1, CLTC, PYGB, ORC6, IRS2, ZNF704, MGAT1, HMGB3, PPIF, CSAD, SLC26A2, DLGAP5, GRSF1, KHDRBS3, RPL11, UNC80, EIF4B, MIMS2, KMT2C, PDLIM4, KIT, FOXO1, RAB9A, PPP1R14B, PRPF40A, PHGDH, BBLN, CLCN5, SBNO1, HIPK2, TUBA1A, TXN, SLC39A10, TNRC6B, RPL32, EID1, SLC3A2, MYL12B, CENPH, LRRC58, DDX3X, CLPTM1, DMXL1, OFD1, RBM12B, GPSM2, NUCKS1, EIF3B, SOX5, FOXO3, PHACTR1, UBE2C, CKS1B, ZNF621, MMP17, JUNB, CCDC88A, NSD1, SIRPA, SEC31A, ENSA, PLEKHA5, TMSB4X, ZRANB2, LTBR, SYTL1, CDC6, ARGLU1, KIAA0319L, PTCD3, BFAR, GNPTAB, GNG12, TRIM38, KANSL1, LPGAT1, RGS12, ZNF24, CLCN7, POLR2J, RPL39L, CDKN2D, KHDC4, ZBTB38, LPIN1, RASSF3, TMEM68, ATP6AP1, CAPG, NR3C1, RPS12, FNIP1, CYCS, ASPM, MBP, CTSL, AFF4, COL17A1, ANKRD10, NCKAP5, TPM4, CD59, YTHDF3, PTAR1, BAZ2B, TIMP2, ELF1, VAT1, ARID4B, H4C3, SCD, S100A11, NDRG1, RBX1, EXOSC8, BYSL, CEP170, ZNF106, CALM2, POSTN, RBM5, YWHAH, LRP6, SPIRE1, HAS2, RAB7A, PABPN1, BPNT2, CALM1, PDCD5, NUDT1, DUT, MDM4, NR2F2, PTMS, IGSF8, TAX1BP1, USP51, APOE, ZNF587, H2AZ2, FASN, IRF4, TRIP11, SPNS1, CENPE, MXD3, SMC6, TGOLN2, LAMC1, COMT, COX17, FRMD6, IDH2, RCN2, PBRM1, FMN1, SLC35B2, GGA1, ABCA8, SNRNP200, TUBB2B, JRK, RAP2B, PPA1, AQP3, ATP2B4, PNISR, RBBP6, GJB2, DAAM2, MEGF10, INPP4B, SETDB2, TRIB2, LSM5, AURKA, ARFGEF1, TYMP, SFN, ZNF644, ATF6B, RPS28, DUSP4, LRPAP1, DLGAP4, NKTR, TGFBI, CNST, MFSD12, CMTR2, FAM161A, ATP5MK, CHD9, HINT1, CAMSAP2, DCAF7, MLPH, LONP2, SNX27, RNMT, PLOD3, GRINA, AKT3, NELFCD, FUS, MICAL3, DNMT3A, RANBP2, WDFY1, KRT14, RPLP2, MEX3A, PKM, DNAJB14, PTGES3, TUBA1C, UBR5, DHRS7, TRIB1, SNRPF, CPNE3, DMKN, KLF10, RPL18A, CLSPN, CTBP2, VDAC3, SOCS3, COX8A, NPEPPS, GASK1B, ITGB1, SRSF5, H2AC20, RSL1D1, AFG3L2, MIS18BP1, CLEC2B, DSG3, IER2, TRIM27, HLA-E, SEPHS2, SLC4A2, KLF5, ZMYM2, LRRFIP1, ZHX1, NOC2L, UQCRH, NHLRC3, SMARCA4, CDC42BPA, TTC28, MBTPS1, OGT, STXBP1, GTF2I, SNRPC, MT1E, NRARP, CALML3, RPS15A, LAMA1, CHEK1, CKS2, C14orf132, FARP1, IL17B, C2, YIPF4, PGRMC2, DSG1, PXMP2, NDUFB11, ZNF22, PCSK2, RRS1, ROCK1, SERPINE2, FAM217B, WWP1, CSTA, MTDH, ERBB3, ANKRD28, WWTR1, N4BP2L2, ATP5PF, DSG2, MT1X, PCDH9, LENG8, EEF1B2, CRYL1, TNFRSF21, THRAP3, OSTM1, REV3L, LPAR6, SLC5A3, TSPAN3, REST, GPATCH8, FSTL5, SOD2, KIF20B, PITRM1, MMP2, RNF139, RPA3, CCNA2, MKI67, HMCN1, SMAD5, NRP2, HACL2, SNCA, PES1, TBX3, SCGB2A2, GIGYF2, ZMYND8, ANXA1, OGA, NIN, ATF3, CD55, B2M, RPS13, CABLES1, MFGE8, EIF3A, UBE3A, NEK2, DSCC1, NFKBIA, TSPAN10, TOP2A, PCDH7, H2AC6, BRD2, PPP4R2, MBD2, CDKN1A, CSGALNACT1, RPL35, CHD4, PABPC1, B4GAT1, NFIA, CHCHD2, BCAN, UGCG, LGALS3BP, TACSTD2, ATAD2, EIF3D, PHF19, SPP1, RPS26, LNPK, HSP90B1, PAX3, TUBB4A, NSG1, FABP5, EIF3L, POLR2J3, TNS3, WDR46, NAV1, XRN2, MDC1, ZKSCAN1, C19orf33, HSPA1B, CEP72, PACSIN2, PLK3, ZBTB10, PURA, MPZL1, SSR1, BOLA3, FEM1B, RAD51AP1, UQCRQ, KRTAP19-1, ZWINT, SLC23A2, BBX, KIF14, LAGE3, VSNL1, AP3D1, XIAP, TMPO, MT2A, MLANA, BOD1L1, EZH2, NEU1, GPX4, ABCB5, GUK1, NUDT3, TTC3, MBNL2, DGKI, TTYH3, ASAH1, NCOA2, GGCT, RNF144B, SEL1L, SNRNP70, ABR, GSK3B, AP1S2, PRDX2, MYLIP, LYPLA1, KCTD20, EPS8, ETV1, CPM, CAMTA1, PCNA, RRM2, TGS1, SETD5, CD46, HPS4, FN1, HNRNPU, MZT2B, PTMA, KIAA0930, PTDSS1, SRSF6, DEK, CALU, TBC1D16, CKB, COPA, EP300, TNFRSF14, MCAM, EDNRB, TRAM1, PMP22, FDFT1, GAS7, MAGEH1, NDUFS5, IFI27, JARID2, SMARCC1, RAP2A, ITPRID2, BTN3A2, CLIC1, HNRNPA1, MCUR1, DUSP1, CDC42EP3, HMGN1, LYPD3, MSI2, ZC3H13, HYCC1, EPS15, LAD1, PTPRJ, ATP6V0A1, MID1, VMP1, TRIP12, DUSP6, TLE5, IGFBP2, TPPP3, MLEC, HLA-DRA, UBA52, ZFR, ZNF638, RPL36A, RNASEH2B, RPL12, PPP1R10, TAP1, TYR, ALDOA, RBM25, FKBP10, PUF60, GATAD1, ARHGEF11, KRT16, SPINT2, LHFPL2, ODF2L, GPNMB, BAHCC1, POLR1C, PLD3, PIR, DYNC1LI2, CDK1, PRP4K, MCM3, SF3B1, LGALS7B, TMEM106C, RMDN1, SYNE2, S100A16, FGD4, IQGAP2, SLC6A8, TMEM98, EZR, STK32A, ETS1, PTK7, KLHL24, USP49, LAMP2, CTSZ, NES, PRRC2A, ESRP1, ACVR2B, CBR3, FMNL2, NR6A1, CERT1, ZNF618, MIEF1, ZBTB37, DIP2C, MEF2C, ATP1A1, BCHE, ATP5F1E, RBFOX2, HACD3, VIM, FLNA, SPC25, WSB1, KIF3A, LMNA, CFAP97, LMNB1, RANBP1, RFC4, DCT, SNRPD3, MAD2L1, PKP1, ZNF397, SORBS2, TERF1, ANKRD54, CKLF, YIPF3, ASPNAT, KRT10, ANP32E, NRBP2, GLS, BEX4, ADAR, RPL21, IREB2, HSP90AB1, MAPK1, BIRC7, PTPRA, HRAS, DLC1, MDM2, ARHGAP11A, ZNF322, PBK, CEP350, HMGB1, YBX1, METTL9, TIMP3, VPS29, LGALS3, ANKRD11, TSPAN14, TRMT10C, CENPA, SRPK2, TYMS, RICTOR, GPRIN3, NFKBIZ, NAGLU, ID1, PLAT, DYNC1H1, PKP3, CBX6, SPARC, KNL1, KIF11, TACC3, TXNDC17, TYW2, PCMTD2, SGK3, SEMA3C, MAGED2, RBM6, AKAP6, ETNK1, DNMT1, CD74, CDT1, CYP7B1, USP9X, PPFIBP1, RPL7L1, CXCL14, HPS5, STMN1, ATP2A2, RPL41, UBE2W, KRT6A, CENPN, DOCK7, KIF22, DHX36, SLC45A2, APP, TMBIM4, ZFYVE16, NLGN1, SNAI2, NR4A1, RPS17, FGFBP1, TMSB10, UTP23, IRF2BP2, LAPTM4B, IL6ST, PHLPP1, UFD1, PPDPF, QPRT, DHFR, NASP, NIPBL, PNN, CTNNB1, ERH, C6orf89, CPEB4, NUSAP1, TUBA1B, SPART, RAB2A, DIAPH3, OTUD7B, SMC2, TMEM192, TMEM87A, CCDC167, S100A2, ARID1B, OSBPL1A, SCRIB, LMAN1, HSPE1, MYL6, HMGB2, CEBPD, PRR14L, ATP5IF1, MAFB, TRIM2, FAM120A, VPS13B, H2AX, PCNX4, HEBP2, DYNLL1, PCLAF, CELF2, IGSF3, TNRC6A, ANP32B, EIF4EBP1, ACSL3, ARHGAP39, PLAG1, HEATR1, MAP4K4, RPL22, PDLIM1, DDR2, ZFX, DDX39B, CDH19, TSNAX, SINHCAF, PAG1, TULP4, ALDH2, DSP, GDF15, MARVELD1, UBQLN2, CYTL1, TAOK3, ARSD, H1-2, DDX24, GMNN, STK4, CCDC80, MGAT5, SLC25A5, LUC7L3, NUF2, PCOLCE, EFR3A, ZNF791, FANCI, PRSS23, LAMP1, TAPBP, CALM3, SOCS6, CCDC171, SLC19A2, STX16, ANKS1A, KIF13A, FAM8A1, RDH11, UBE2S, CCNB2, TEAD1, NFKBIE, ATP5MG, TM9SF2, ARL6IP1, TMEM238, MZT1, LARP1, EHMT2, SERINC3, SLC25A32, TPM1, KLF4, PRRC2B, H1-10, RO60, COL6A1, CEP55, SRGAP1, H1-4, HLA-A, GLMP, HELZ, PRKAR1A, TRIM56, SNRPD2, APOD, SKA3, EMP2, EIF4G1, MPHOSPH8, CAVIN1, SPAG9, VCPIP1, JPT1, HMMR, MED15, SERINC1, ZNF207, CRTAC1, FOXM1, CD63, SRSF11, RASA3, RBMS3, ANAPC11, WRNIP1, PHLDA1, PIP4P2, PIM3, HOOK3, SLU7, KANK1, TMA7, EWSR1, ENPP2, RPS6KA3, STAM, HECTD1, PCMTD1, SKA2, MIA3, PLP1, S100A10, SGO1, ITM2C, BNC2, PLEKHB2, ST3GAL5, UBE2T, ATP8B2, GOLGB1, PKMYT1, SGCD, TRIM29, CRISPLD1, TCF12, A2M, RBPJ, SFRP1, MICOS10, PI15, SLC7A5, SLC6A15, TARBP1, CLTB, KDM5A, HIBADH, CLCA2, PLTP, DSTN, RSBN1L, KMT2E, PLXNA1, CCDC14, TFAP2A, PRPF8, SLC39A6, COL11A2, RNASEH2A, CIRBP, RACGAP1, ZNF91, RFC2, PRKX, TRIM13, ADAM10, SOX10, MYO5A, C12orf75, S100A14, SUPT20H, PODXL2, ARFGEF2, NDUFA11, LSM2, PDIA3, MXRA8, SLC24A5, IGF1R, LEPROT, STAT3, FBXO32, RHOC, IER3, RPLP1, TMEM54, PTPRM, MXI1, FYN, CCNB1, ASH1L, GRN, FBXO7, ECT2, UBC, RRM1, TMEM59, GON4L, C5orf15, RCN1, CENPK, KRT17, OSBPL9, DDX39A, SH3KBP1, CKAP2L, CSRP2, RPL34, XPO5, SMC4, RPL26, CSPP1, BSG, KIDINS220, NEDD9, CENPF, P2RX7, LYST, CDCA8, SNRPG, TUBG1, C6orf62, ATP6V1C1, SPRED1, WASHC5, IFI16, RHOV, TCF25, PMAIP1, RIPOR2, IGFBP7, CDK12, ASPH, SF1, TAGLN2, APC, MCM7, WARS1, HEXB, H2AC25, SDC1, PYGL, COPS3, PRC1, ZEB2, HADH, RAB3GAP2, UBL3, CKAP2, CALD1, TMED10, AURKB, CTSF, LAMB1, CDC45, SETX, CHD6, RPS25, KIF23, BTG1, QKI, LRCH3, MPDZ, CD81, ZNF33A, SERPINH1, CLASP2, SLC12A2, FEN1, NDUFB3, GPX3, DCN, CCDC50, DYNLT1, SOX4, EOMES, ZC3H7B, TMEM101, PAXX, SEMA6A, CENPW, ASAP1, MAGED1, ZNF224, VIRMA, TNFAIP3, ADNP, F2R, TPRKB, CCDC34, RPL31, TP63, EGFR, PFN1, SIVA1, ARPC5, QPCT, ATP11A, PLS3, GPATCH2L, ST3GAL6, SERTAD1, NMU, ACAT2, ID3, SLC16A4, ATP6V1H, MZT2A, IRF1, HSPG2, HIF3A, POP7, SOX6, EEF2, UBE2G2, KPNA2, ACP5, ADIRF, WDR3, SEC62, ELOB, SDCBP, USP22, CDKN3, RNF115, PYCARD, STX7, BTN2A2, AP2S1, HOPX, GCNT2, OAF, GGH, GTSE1, SLC35E2B, EFHC1, SFT2D2, PGAM1, SPTBN1, NAPEPLD, ATXN7L3B, GOLGA4, ERGIC1, KRT5, CXADR, ZFP36, ZBTB20, HEY1, LY6D, LRPPRC, AKAP12, MRPL44, KDM5B, DNAJB1, IL17D, SERPINB5, CPEB2, SLC75A1, HSPA12A, ARHGAP5, ARL6IP5, GLG1, ATP7A, RPL36, PHF14, TPI1, CANX, BIRC5, SRSF8, PRAME, RRBP1, EMC2, TPT1, CREBRF, RNF13, IFT25, PPM1G, NCAPG, GRK3, MITF, MYCBP2, HES1, PSAP, TAF7, AKAP9, ATRX, SELENOP, SH3BGRL3, POLE3, SORT1, UQCR10, SUB1, FNDC3A, RHOQ, MT1G, BUB3, MCM4, MLXIP, TMEM117, HBP1, C5orf24, STON1, TYRO3, EIF2AK4, GADD45B, SCIN, TUBB4B, CD9, HEXA, AFF3, AEBP1, PLXNC1, CARHSP1, NDUFB9, NUFIP2, WDR11, GSN, TK1, STAT2, SRRM2, SUMO2, SELENOW, CLCN3, KRT1, MND1, NBR1, MYC, SDC2, TSPAN4, HELLS, DDX17, DSTYK, ITGB3BP, CHML, PTPN14, ZNF451, FAM91A1, TOMM20, SAT1, ZFAND5, POGZ, SECISBP2L, DCD, FOS, ANKRD17, ZZZ3, U2SURP, TPP1, PLK1, IGSF11, USP1, CDCA4, ST3GAL1, SPRY2, SSR2, PERP, CENPM, RFC3, SUSD5, RWDD1, RPN2, PRRC2C, VARS1, PDIA6, TYRP1, RPS24, BACE2, CDCA3, CA14, SON, TRPV2, NEMF, PRPF38B, RHOBTB3, RPL38, GABBR1, GCC2, UBE2H, FOSB, LSM3, ATP5PD, BPTF, EVI5, TSC22D1, BSDC1, PTTG1IP, BCL2L12, GPRC5B, MCM6, TBCC, ZNF292, OS9, ADGRA3, UBE2D2, CENPS, CYP27A1, ZFTRAF1, LSAMP, DEPDC1, CDYL, HUWE1, DNAJC13, ABL2, TPX2, DLL3, MRPS15, MCC, MACF1, MYBL2, EIF4A2, LRRN4CL, ZMAT3, ADGRG1, BHLHE22, NRIP1, SCARB1, ACTB, SERPINF1, SOX2, UQCC2, SCARB2, DNAJC9, DSC3, SLC5A4, PLP2, TUBA4A, DBI, HSPA5, SLC39A7, SNRPB, LSM4, CHAF1A, PIMREG, FARP2, SH3BP4, PRKDC, CDC20, SPRY4, DYNC2I2, CTSA, CENPU, WDR26, BCL2, AGO2, TMSB15A, CNPY2, COX7B, HSPA2, RB1CC1, TAOK1, MTAP, EIF5A, SCAF11, ECI1, WEE1, TMEM259, DSC2, MED13L, MTR, MRPL57, MESD, H2AZ1, PDCD11, IMPA2, DTYMK, TRPM1, TUBB, BRCA2, COX5A, ZNF197, NDUFB6, MRPL51, NDN, SGO2, TSTD1, SLC25A36, HLA-DPA1, FXYD3, RBM26, CAP2, PIGT, ALDH1A1, GPM6B, THOC2, TM4SF1, PSIP1, HMGN2, ZNF281, MYO10, KIF2C, LAMA4, SLBP, VAMP8, BIRC6, AGRN, PHLDA2, GPR143, PHF20L1, PRKD3, YY1, CENPX, FBLN1, SWAP70, SND1, GINS2, RXYLT1, JUP, SNRPD1, CD44, ARID5B, NDUFA6, TNPO1, ATXN2, LPP, EPRS1, BTG2, ALYREF, CBR4, PTTG1, GNG5, MCM5, SOX9, MAT2A, TPR, RAN
